Paper: PMC8903606
Gene lists read by software from the paper's tables and supplementary files (Rummagene). Names were converted to human gene symbols, whatever the organism studied; row order is not kept.

Column: 12014_2021_9338_MOESM6_ESM.xlsx-DEPs_Batch_1_DKD_3_vs_DKD_4-Symbol
Caption: this end, we first used the DKD3 (n = 3) and DKD4 (n = **6**)  Additional file 6: Table S4. Differentially excreted proteins between DKD stage 3 and DKD stage 4. Sheet 1: differentially excreted proteins between DKD stage 3 and DKD stage 4 in Batch 1. Sheet 2: differentially excreted proteins between DKD stage 3 and DKD stage 4 in Batch 2
Genes (104): PDZK1, TPP1, ELANE, CP, FGG, KRT18, MYH9, CLIC4, FAM151A, TSPO, ANXA7, AKR1A1, APOD, VPS4A, S100A8, PGD, CD14, C3, AMBP, CHMP2A, HBA2, SFN, S100A9, H2BC17, AHSG, ALB, SERPINA7, CHMP2B, PGAM2, HPGD, FTL, CA2, GSTM3, CANX, CLTC, A1BG, DHRS2, ACTN2, S100A11, HSP90B1, H2BC3, AQP2, C9, C4B, MYH11, IQGAP1, PGLYRP1, PDCD6IP, CLU, SLC12A1, PEBP1, UPK1A, RAB35, PPP2R1A, CAPG, PYGL, SECTM1, EGF, BST1, PFN1, MGAM, H2BC21, CLTCL1, H2BC26, GLUD1, KRT9, KRT77, SDCBP, DDC, HP, ALDH1A1, HBB, VPS4B, HBA1, ACTN4, IGLL5, H2BC11, MUC1, GPRC5C, PIGR, SERPINA6, SERPINA1, HSPA5, A2M, ATP5PB, C4A, NHERF1, LRP2, P4HB, KRT8, AGT, C4B_2, SLC44A4, ABCB1, H2BC1, HBD, PGAM1, GNA11, VCP, HSPG2, HSPA8, GM2A, ARF4, TKT

Column: 12014_2021_9338_MOESM6_ESM.xlsx-DEPs_Batch_2_DKD_3_vs_DKD_4-Symbol
Genes (497): SLC4A4, GIPC2, ARF3, VPS4A, TUBB2A, CD47, IGLL5, VTN, MT-CO2, ATP6AP2, TUBB8, ATP1A4, RPS27A, KRT76, NAPA, HABP2, PROM1, EEF1A2, CHMP1B, ATP1B1, TKT, PRDX6, PHB1, PDXK, MAN1A1, DDAH1, SLC13A3, PNP, GNAI2, KRT19, MMRN2, ALDOA, SLC44A2, ACTA2, ETFA, KRT13, RAB13, RNH1, RAB29, CRYM, GNA13, RAB21, EPHX2, CAPZA2, H4C11, H4C9, LGALS3, TUBB2B, HEXA, TKFC, SLC22A8, ACSM2B, YWHAG, SLC36A2, ASS1, ACADVL, PON1, GNA11, ATP1A1, GLUD2, ACSM2A, CNDP2, AKR7A3, PGK1, HSPA1A, CRYZ, C8G, ATRN, PGM1, AHCY, ATP5PB, ADH5, HADHB, ATP5F1B, MYO6, RAB1A, EHD4, GGT1, ACO2, ALDH9A1, UQCRC2, IDH2, COL15A1, MME, ARPC1A, EHD3, POTEE, HADH, BGN, MVP, VDAC1, IGSF8, C4B_2, HRG, H4C15, CDHR2, ACTB, CPVL, CTSH, HPX, FAM151A, ANXA11, DDAH2, VPS4B, RAB2A, UGT2B7, ALDH4A1, H4C6, CLTCL1, DPP4, RAB5B, ATP6V1E1, ARF4, GSTA2, RHOA, RAB10, SUSD2, CALB1, SLC23A1, PGK2, GLB1, GDI1, ARPC4-TTLL3, SOD3, ITIH1, ZG16B, GPRC5A, CCT7, HSPA6, HSPA2, BHMT, HPGD, GPX3, CAPZA1, BCAM, GPC4, ACTA1, HLA-DRA, FGB, POTEJ, TMPRSS2, PBLD, GALE, LAP3, PTPRO, EEF2, HSPA1L, SLC3A2, VAT1, KRT18, ANXA3, F12, CAB39, PHPT1, GNAS, UCHL1, C11orf52, CHMP1A, SECTM1, CCT2, ABCB1, KLK3, TUBB6, PCK2, COPB2, TM7SF3, PTGR1, AQP1, SLC25A3, QDPR, PFKP, IGFBP2, TOLLIP, ATP6V1B1, STX3, ARPC4, TSG101, ANXA6, AQP2, RAP1B, TUBA3C, LDHA, ISLR, LTF, H4C5, FGL2, H4C4, GATM, C8A, ITIH2, HSPD1, PROZ, HEXB, NDRG1, CPB2, GSTA5, ATP5F1A, CPQ, ABHD14B, YWHAZ, COL18A1, MASP2, RAB7A, BSG, PKM, GPD1, GBE1, FCGBP, F2, ANXA4, MPST, GNAI1, TPI1, ACTBL2, APOD, CLTC, BROX, RAB1B, ATP4A, CPN2, PGLS, CDC42, FASN, DPYS, MYO1B, ACTC1, ACTR3, ATP6V1H, QPRT, EHD1, ARPC2, ARHGDIA, PTPRJ, CMBL, GNAQ, GPRC5C, WDR1, BAIAP2, GAPDH, C2, CHMP4B, CORO1B, KRT3, GDI2, CST3, PGAM2, H4C3, XPNPEP2, H4C16, H4C14, UQCRC1, FGG, RAB11B, NAPSA, CAPZB, ANGPTL2, EPS8, POTEF, ARF6, GAS6, SMIM5, PRCP, SLC22A6, SLC44A4, GC, MYH9, RDX, GRHPR, OTUB1, H4C13, SCPEP1, GUSB, ACAT1, CLEC3B, KRT74, S100A8, RAB2B, GSTM3, DHRS2, GPRC5B, ROBO4, VTA1, SMIM24, KRT73, QPCT, GNB1, AOC1, RAB5C, ENPP6, KRT9, YWHAE, TUBA1B, SLC47A1, RPN2, NPHS2, RAB14, SLC12A1, PCYOX1, ECHS1, CBR1, SCARB2, CNP, GSTK1, C1RL, CRYL1, SAMM50, PTER, MDH1, SLC2A5, SPP1, CR1, CA4, SLC13A2, PEBP1, GGH, ACTG1, STK24, THBS1, DNM2, TUBA3D, UBA52, GDPD3, CAPN7, PLS3, CAPN2, MYH10, CPNE3, PROM2, FRK, BASP1, TUBB1, TUBA3E, PYGM, HSPA1B, CHMP2B, RALA, VCAM1, ACTR2, C8B, DDC, KRT15, ATP5F1C, PGAM1, GPC1, PPP2R1A, RAB3D, KHK, MYO1D, GNB4, CYSTM1, DPP7, MAN2A1, SLC3A1, UBA1, C9, UBB, ARF1, BBOX1, ANPEP, GNG12, SERPIND1, LDHB, GLUD1, COL6A1, SMPDL3B, COL6A3, OLFM4, YWHAH, CAPN1, CD63, ALDH1L1, RAP1A, UBC, TMEM256, ATP6V0A1, ITGAV, RAC1, DSTN, H4C12, C4B, PCK1, PLAU, BDH2, CFH, SLC5A2, TUBB, TUBB4B, ARF5, C4A, GSTA3, VDAC3, GAA, ABCB4, PRDX5, C7, KRT8, H4C1, PPIB, PYGB, SPRR3, PODXL, ACP2, ALDH6A1, MYO1C, FTCD, TUBA4A, EGF, KRT7, GNAI3, EEF1A1, SERPINA5, HSPA9, MTHFD1, VCP, C5, ATP6V1A, SDCBP, STXBP2, EPS8L2, HSP90AA1, JCHAIN, HADHA, PDCD6, NPEPPS, PHGDH, RALB, TUBB4A, RAB27B, ENO1, GPI, IDH1, PSAT1, UGP2, CEACAM1, GSTA1, POTEI, ANXA7, KRT28, DYNC1H1, PGAM4, ACAA2, ALDH1A1, SRC, SLC22A12, C3, PRSS8, ACP3, SORD, TUBA1C, MEGF8, RAB8B, COX4I1, DNASE1, ACTG2, A2M, CAP1, RAB35, YWHAQ, B4GALT1, TUBA1A, ARPC1B, SQOR, FLOT1, AKR7A2, MUC1, ALDOB, LBP, H4C2, VASN, PALS1, GOT2, ANXA1, CKB, DCXR, GNB2, CLIC1, NNT, SLC22A2, PFKL, KLK1, FBP1, UPK1A, S100A9, ARSF, ITM2B, ACO1, TUBB3, OGDH, UMOD, H4C8, FGA, LTA4H, PDCD6IP, YWHAB, KRT4, NCSTN, CD9

Column: 12014_2021_9338_MOESM5_ESM.xlsx-DEPs_Batch1_Diabetes_vs_DKD-Symbol
Caption: diabetes and 9 DKD, we found 177 DEPs (Mann–Whitney U test p values < 0.0**5**)  Additional file 5: Table S3. Differentially excreted proteins of diabetes and DKD. Sheet 1: differentially excreted proteins between diabetes and DKD in the discovery dataset (Batch 1). Sheet 2: differentially excreted proteins between diabetes and DKD in the validation dataset (Batch 2)
Genes (135): AKR1B1, VASN, GC, PROM2, MPST, PLG, C4B_2, PSMB3, RAB31, ARL8A, SLC12A3, MDH1, MMP8, MYADM, AKR7A3, GGH, SYK, MXRA8, AMY1C, PZP, KNG1, ALOX5, MNDA, RAB13, NCF4, PSMA3, COL18A1, ATP1A3, VPS4A, PTPN6, COL6A1, NCF1, PGA3, TSG101, MAPK14, SERPINC1, PTPRC, VASP, FGR, NUTF2, FERMT3, CLU, PGA4, DDAH1, ATP1A2, CYBB, CPN2, MYO1G, CNN2, TLN1, AMY2B, C11orf52, RAB21, TF, ACSM2B, VAV1, DOCK2, SMIM5, LTF, A2M, PSMB2, CHI3L1, PRSS8, RTN3, SLC2A5, ZG16B, CXCL12, CAPN7, ALOX5AP, C3, MYO1F, C4B, GATM, SERPINA5, ETHE1, PLAU, H2AC21, ALB, UPK3A, CORO1A, GBE1, ARHGDIB, PGA5, PADI2, ISLR, IGFBP2, AMY1A, C9, ECHS1, HYAL1, KCNAB2, TKFC, PSMB1, ARSF, VNN2, ITGB2, CAMP, AFM, NCF2, AMY1B, PYGL, BROX, KRT12, CMBL, CP, GPRC5A, CAPZA2, HBZ, RAB14, ACO1, HK3, S100A12, KIF12, ACP3, GNA11, BPI, KLK1, ACSM2A, SAMM50, COL15A1, EPS8, GNAQ, CHMP1A, ARHGEF1, AMY2A, AKR1C1, MAN1A1, ORM1, GGACT, UNC13D, ROBO4, CPNE2, PROZ, FMNL1, HP

Column: 12014_2021_9338_MOESM5_ESM.xlsx-DEPs_Batch_1_2_Diabetes_vs_DKD-Symbol
Genes (286): VPS37D, RTN3, FCGR3B, C5, NECTIN2, CCT8, NUTF2, HSD11B2, A2M, VPS37B, ARL8A, SUSD2, SIRPA, STX11, KLK3, CP, PPT2, BAX, HYAL1, KLK1, SERPINA5, UEVLD, HBZ, SULT1A4, RASGRP2, ARAP1, SERPINA1, FGG, KRT85, APRT, CDH15, USO1, NT5C, ARL15, SUCLG2, SULT1A3, NCF4, IGFBP2, CORO7, DEFB1, RAB3D, ARL8B, ATP6AP2, C3, C4A, LDHC, GC, TSPAN8, CASP1, F12, ST13, CADM4, TSG101, TNXB, F11, MYADM, CNDP1, SDF4, C9, CXCL12, SLC17A5, AKR1C1, NCF1, SPON2, FOLH1, ENPP3, MMP8, SPP1, APLP2, DNASE1, DDT, CA3, COXFA4, PTX3, RASSF2, ATP5F1C, MOB3A, C6, FMNL1, SERPINB6, AXL, OAS2, ARSA, ATP6V1B1, MAPK14, CCT2, OAF, PKLR, C7, CHMP1A, EIF6, HPX, HP, TIPE2, HRG, GBA1, HMGCS2, MELTF, ALOX5, DDAH1, FGB, ACP3, SERPINI1, CAPN7, CLIC6, H2AC21, BROX, SCPEP1, MAN1C1, GCA, CEACAM7, ST6GAL1, IGLL5, LCN2, CHI3L1, IMPDH2, CYBB, DAG1, CNN2, PADI2, CAB39, MYO1F, STK4, LPL, CPB2, GSS, RAB3B, CCT5, TMEM192, PLPP1, RPS8, GGT6, PARVG, CPM, CD59, LTBP2, MYO1G, TINAGL1, SIAE, HK3, UNC13D, PPIC, CPNE8, CEACAM8, ITIH2, CALB1, SLC5A10, CTSB, SERINC1, AFM, C4B_2, SERPINB10, ACO1, GSR, PEF1, SLC44A2, PACSIN3, ATP6V0A4, SLC26A4, ELMO1, PVR, HADHA, GATM, SERPINA6, NEU1, PRSS8, LRRC15, AK4, SDHA, ANG, BDH2, VMO1, ALB, MBTPS1, EPHX2, SGSH, CORO7-PAM16, CPE, NUCB1, PTPN1, CTSH, BPIFB2, VNN2, VAV1, RAB32, PLA2G15, SMIM5, PLAU, KIF12, ARRDC1, CPNE2, KCNAB2, C4B, SERPINC1, IVD, TSPO, TRHDE, SCIN, HLA-DMB, SPCS3, CEL, GATD3, FGR, PCCB, C2, THEMIS2, ORM2, GALNS, HPD, MB, HPR, UQCRC1, SKAP2, MNDA, SFRP1, A1BG, ORM1, PARK7, FCER1G, TAP1, C8B, ARHGEF1, CAPN2, ACP2, MITD1, PLD3, VPS4A, HLA-A, PSMD5, CHMP4C, CSK, DOCK2, GUSB, C8A, ILK, VPS28, PZP, GGACT, RAB13, CPNE5, TMPRSS2, ANP32E, PTPRC, PROCR, GPC1, FERMT3, CPN1, AKR7A3, GK, CSPG4, RHOC, GNAQ, C8G, ANXA3, PON1, ARHGEF10L, KRT18, SULT1A2, PCYOX1, SERPIND1, ENO2, SYK, UGDH, CA1, BGN, ITIH1, VASP, TF, SAMM50, GCLM, MVB12A, C11orf52, NLRC4, CAPZA2, CYRIB, MGAT5, GALNT18, CYBRD1, VTA1, CHMP6, APP, PLG, COL18A1, KL, ARSB, RPS6

Column: 12014_2021_9338_MOESM7_ESM.xlsx-Batch1_D_VS_DKD3-Symbol
Caption: at least 2 samples in the DKD group, resulting in 203 DEPs (Additional File **7**)  Additional file 7: Table S5. Differentially excreted proteins of diabetes and DKD stage 3. Sheet 1: differentially excreted proteins between diabetes and DKD stage 3 in Batch 1. Sheet 2: differentially excreted proteins between diabetes and DKD stage 3 in Batch 2
Genes (198): PPL, ARF4, MYH9, B4GALT1, TSG101, ACY1, TUFM, GM2A, AQP2, VNN1, ANXA3, EHD1, GNAI1, PGAM1, AKR7A2, TKT, KRT6C, EEF1G, ALB, VTA1, H4C8, LAMP1, H4C15, FGA, ANXA6, H2BC17, SERPINA3, CPVL, H2BC15, ARSF, H4C11, ATP5F1A, KNG1, DCXR, TKFC, PDIA3, AHNAK, APOE, LRG1, EEF2, ITIH4, DSP, PYGL, GGH, GFAP, ARPC1B, SERPINA5, CP, KRT4, NCCRP1, FBP1, TSPAN3, SFN, HBA2, ACO2, KRT13, STOM, CTSA, SERPINC1, PLG, FLG2, SLC25A3, CPNE3, H2BC12, PPIA, H4C13, H2BC9, CR1, DHRS2, ARHGDIA, CLTC, CAMP, KRT76, CORO1A, MGAM, HSPA1A, SORD, LTF, CUBN, ORM1, PEBP1, KRT19, ATP1A2, AQP1, H2BC13, TF, LTA4H, PHGDH, CD9, H2BC14, CLIC1, KRT6A, ALDH1A1, ETFB, HADHA, F2, GNAI2, PGLYRP1, CMBL, VPS4A, APOC3, FLG, HBD, HBA1, NPHS2, IQGAP1, GNAS, ABHD14B, AKR1B1, AGRN, MNDA, PSAP, P4HB, ACTN4, PGAM2, H4C1, KRT3, ANXA7, ATP5F1C, GNAI3, KRT75, PCYOX1, H4C16, NHERF1, OLFM4, SPRR3, H4C14, H2BC11, PGD, H2BC18, KRT74, KRT73, H4C4, S100A16, KRT12, MXRA8, ACP2, SLC2A5, BROX, H2BC1, KRT17, SERPING1, IGLL5, H2BC21, HSPA1B, CANX, CYBB, DDC, HSPA1L, ACTR2, CBR1, KRT9, KRT15, HBB, PFN1, H2BC26, PHB2, SQOR, H4C2, ACTN1, KRT72, SDCBP, PIGR, CLIC4, CLU, KRT28, EHD3, MDH1, BHMT, MVP, ENO1, ACAT1, HSPA5, H4C9, CALR, LMAN2, CHMP2B, H4C3, H4C6, ALDH2, H4C12, MPO, ACE, S100A11, KRT71, EHD4, H2BC5, FLNA, VASN, MPST, PRDX1, MYH11, PRCP, H4C5, EVPL, H2BC3, ATP1A3, PPIB

Column: 12014_2021_9338_MOESM7_ESM.xlsx-Batch2_D_VS_DKD3-Symbol
Genes (72): SLC44A2, ANXA3, SFN, GNAI1, PDCD6, GNAQ, SERPINA5, TF, ACP2, C9, C11orf52, PRSS8, MVB12A, VTA1, SERPINA1, PTGDS, CCT2, GNA11, CEL, BGN, SERPINA3, HP, CHMP2A, PLG, IGLL5, DDAH1, C4B, BROX, IGFBP2, VPS37D, CRYAB, KRT18, ABHD14B, PBLD, CP, DNASE1, TSG101, SERPINA6, SERPINA7, KLK1, DPEP1, A2M, KRT28, COL18A1, PCYOX1, PROM1, AZGP1, A1BG, C4B_2, VPS4A, C4A, ALB, KRT17, HBD, C3, SUSD2, TMPRSS2, ANXA7, ARSF, CHMP2B, CPM, HPX, PLAU, SERPINC1, HYAL1, ACP3, KIF12, NUTF2, ITM2B, ARSA, SUCLG2, CAPN7

Column: 12014_2021_9338_MOESM3_ESM.xlsx-Biomarkers_in_our_dataset-Protein_listed_in_Van_2017
Caption: batch-to-batch reproducibility. The stability and reproducibility of the MS platform was ensured by running 29**3**  Additional file 3: Table S1. Data information of 239 samples. Sheet 1: a list of 2946 proteins and their relative abundances (iFOT). Sheet 2: Clinical information of the 239 samples. Sheet 3: Biomarkers discovered in this study and those reported by Van et al. (2017) in reference 31
Genes (72): HSPG2, AZGP1, FXYD2, HP, CUBN, TTR, COL4A1, A1BG, F2, ALCAM, APOE, INSL3, TIMP1, COL1A1, PIGR, ALB, VTN, APOA1, COL1A2, COLEC12, LAMP2, ORM1, COL8A2, SPP1, CD99, AGT, RBP4, CP, AHSG, APOM, HPX, FGA, FAT2, TF, UBA52, TNXB, COL3A1, APOH, GC, CYP21A2, AGRN, PLPP3, COL2A1, PGRMC1, HINT1, CLU, CDH1, PSORS1C2, PTGDS, SERPINA1, IPPK, KNG1, UMOD, EGF, FUCA2, FGB, MASP2, LRP2, AMBP, COL5A1, TJP3, ITIH4, S100A9, B2M, EPRS1, CD59, KLK3, LRG1, SERPINC1, GRN, ACTB, PSCA

Column: 12014_2021_9338_MOESM8_ESM.xlsx-DEPs_D_vs_pre-DKD3-Symbol
Caption: frequency > 0.6, we found 35 DEPs (16 upregulated and 19 downregulated, Additional file **8**)  Additional file 8: Table S6. Differentially excreted proteins of diabetes and pre-DKD3
Genes (35): ALB, AZGP1, SLC2A5, FGG, AGT, FGA, CCT2, VASN, ARSF, FTCD, GNB4, DSP, MAN1A1, APOA2, ETFA, HP, PTGDS, AKR7A3, CP, CA1, TF, GSTA5, IGLL5, CAPN7, SERPINC1, SERPINA5, BROX, SHMT1, GM2A, XPNPEP2, FGB, MTHFD1, GNA11, BGN, VPS4A
